Paper: PMC2919317
Source: Rummagene, which extracts columns of genes from supplementary tables. Genes are given as human symbols even where the study used another organism, and not in the table's order.

Column: v1.xml-Table_1-Genes
Genes (9): ALDH1A1 ASCL1 DLL3 EPHA4 LIFR MMP10 PTP4A3 RAB3B SCN3A
